Paper: PMC5448611
Gene lists read by software from the paper's tables and supplementary files (Rummagene). Names were converted to human gene symbols, whatever the organism studied; row order is not kept.

Column: medscimonit-23-2453.nxml--Node_1
Caption: RHOJ were revealed to exert their potential roles in LUAD by interactions with miR-375 (**Table 6**)  Top ten co-expression relationships by STRINGSMAD7PDE5ATGFBR2ACTN2CENPMJUNDGINS4TAL1WNT3
Genes (10): ACVRL1, BMPR2, CENPL, FZD4, JDP2, LDB3, PRKG1, TCF4, TGFBR2, WDHD1

Column: medscimonit-23-2453.nxml--Node_2
Caption: RHOJ were revealed to exert their potential roles in LUAD by interactions with miR-375 (**Table 6**)  Top ten co-expression relationships by STRINGSMAD7PDE5ATGFBR2ACTN2CENPMJUNDGINS4TAL1WNT3
Genes (9): ACTN2, CENPM, GINS4, JUND, PDE5A, SMAD7, TAL1, TGFBR2, WNT3
